Paper: PMC12748475
Gene lists read by software from the paper's tables and supplementary files (Rummagene). Names were converted to human gene symbols, whatever the organism studied; row order is not kept.

Column: 18_2025_5997_MOESM1_ESM.docx-0-Gene_name; 18_2025_5997_MOESM2_ESM.docx-0-Gene_name
Genes (5): GAPDH ITGB1 ITGB3 ITGB6 ITGB8
